Paper: PMC7714429
Gene lists read by software from the paper's tables and supplementary files (Rummagene). Names were converted to human gene symbols, whatever the organism studied; row order is not kept.

Column: v1.xml-TABLE_1-Kinesin_tail
Genes (11): KIF13A KIF13B KIF16B KIF17 KIF1A KIF1C KIF21A KIF21B KIF5A KIF5B KIF5C

Column: v1.xml-TABLE_2-Unnamed_0
Genes (5): KIF13A KIF13B KIF1A KIF5B KIF5C
